Paper: PMC4895253
Source: Rummagene, which extracts columns of genes from supplementary tables. Genes are given as human symbols even where the study used another organism, and not in the table's order.

Column: 12863_2015_306_MOESM1_ESM.xls-GO_terms-Unnamed_5
Genes (45): AADAT, ABCC2, ADCY1, ADCY3, AIF1, APOBEC1, BAK1, BCR, BHMT2, C1QA, CCDC88A, CCL24, CRYAB, CYP24A1, CYP51A1, D2HGDH, DNM3, EIF4EBP1, ENPP6, EYA1, FBLN1, FHIT, G6PC1, GATM, GC, GCLC, GM2A, GPX2, GSTM4, HAUS4, KIFC1, KRT19, P2RX4, PDXK, PLD1, PRKCQ, RBP4, RDH10, SLC38A3, SLC39A14, SMOC2, STEAP4, SULT4A1, ZBTB16, ZFP36
